Paper: PMC3603586
Source: Rummagene, which extracts columns of genes from supplementary tables. Genes are given as human symbols even where the study used another organism, and not in the table's order.

Column: IJCB2013-705294.nxml--Interactor
Genes (7): BAD, MAPK9, NLRP1, PKM, PLK3, RAC2, VDAC1
